Paper: PMC11445925
Gene lists read by software from the paper's tables and supplementary files (Rummagene). Names were converted to human gene symbols, whatever the organism studied; row order is not kept.

Column: KCBT_A_2408042_SM1522.xlsx-Sheet1-Supplementary_Table_1_Genes_with_a_significant_difference_in_expression_levels_p_0_05_log2FoldChange_0_58; KCBT_A_2408042_SM1522.xlsx-Sheet1-Unnamed_2
Genes (371): ABCA13, ABCB6, ABCC2, ABCG2, ACYP1, ADAM12, ADAMTS2, ADAT3, ADORA2A, ADRA2B, ADTRP, AGAP6, AGBL3, AGR2, ALDH1L2, ALOXE3, ALPK3, AMH, ANKRD1, ANKRD33B, ANKRD37, ANKRD53, ANXA1, AOC3, ARC, ARHGDIB, ARL14, ARL5B, ASIC4, ASPG, ASTL, ATF3, B4GALNT2, BCAS1, BDNF, BHLHE40, BIRC3, BRCA2, BTBD19, BTBD2, BTG2, C15orf62, C20orf204, C2CD4C, C4B, C4BPB, CALML6, CCDC15, CCDC183, CCNA1, CDC42EP5, CDH5, CDKN2AIP, CEP44, CERKL, CES4A, CETN3, CFI, CHML, CHRM4, CHRND, CILP2, CLDN1, CLDN4, CLEC2B, COL17A1, COL26A1, COL3A1, COMMD3, COXFA4L3, CPAP, CPNE7, CRB2, CRYBB2, CSF1, CSPG5, CSRNP1, CTRB1, CTRB2, CTSW, CXCL14, CYS1, DAPP1, DAW1, DCDC2, DDX39A, DGAT1, DHRS2, DIO2, DLX2, DNAAF10, DNAH12, DNAH6, DRP2, DUSP1, DUSP2, DUSP5, DYNLT4, ECM2, EFCAB13, EFNA1, EGR1, EGR2, EGR3, EGR4, EMP3, EN1, ENO3, ENTPD3, EPHX3, ERP27, ESRRB, ETS1, ETV1, EVA1A, EXOSC8, FBXO43, FLRT1, FOS, FOSB, FOSL1, FRAS1, FUOM, GABRP, GCNT4, GDA, GDF15, GGT5, GGT6, GGTLC2, GLDN, GLI4, GLP2R, GLYCTK, GNG13, GPAT3, GPRC5D, GRIN2C, GRIN3A, GSDMC, HCFC1R1, HDAC9, HES1, HES2, HMCN1, HMG20B, HMMR, HR, HRH1, HS3ST6, ID1, ID2, ID3, IER2, IER3, IGF2, IGFBP3, IGFBP5, IL13, IL7R, INHBA, ITGA2, ITGA4, ITGA9, ITPKC, IVL, IZUMO4, JAK3, JUN, JUNB, KCNA2, KCNK13, KCP, KCTD16, KCTD19, KIF12, KLHDC7B, KLK1, KRT13, KRT17, KRTAP3-1, KYNU, L3HYPDH, LBH, LCE1E, LCNL1, LDLRAD4, LGALS4, LRFN2, LRRC14B, LRRC34, LRRC74B, LRRIQ1, LRTM3, LSP1, LYPD3, MADCAM1, MAFF, MAP1B, MAP2, MAPK15, MAPK4, MB, METTL1, METTL27, MIS18A, MISP3, MMP23B, MROH8, MSLN, MT1F, MTHFD1L, MTURN, MUC1, MYBL1, MYH3, MYLK3, MYOZ1, MYPN, NACAD, NCF2, NEB, NEK10, NGB, NKX1-2, NKX3-2, NLGN3, NLRC3, NLRC4, NLRC5, NLRP10, NLRP6, NNAT, NNMT, NOL7, NOS3, NR4A1, NR4A2, NR4A3, NRG1, NRP1, NUP35, NUP88, NUPR1, ORAI1, OVOL1, P2RX2, PCDHGA6, PCSK6, PDCD1LG2, PDE6B, PERM1, PFDN2, PHGDH, PHLDA1, PHOSPHO1, PKD1L1, PKD1L2, PKIB, PLAU, PLEKHS1, PLK5, PNMA6A, PPM1J, PRKAG3, PRKCD, PROZ, PRR22, PSAT1, PSG5, PSG9, PTGS2, PTPRR, RAB26, RAD9B, RARRES1, RASSF2, RDH16, RFK, RHOB, RHOV, RIPK4, RNF223, ROBO2, RRS1, RUMY1, RUMY2, RUMY3, RUMY4, RUNX2, S100A2, S100P, SAMD11, SAPCD1, SAT1, SBF2, SBK3, SBSN, SCARF1, SCEL, SCRN2, SELPLG, SEMA3G, SERPINE1, SESN3, SGO1, SHE, SLC24A4, SLC25A25, SLC28A3, SLC29A4, SLC33A2, SLC43A1, SLC6A9, SLC7A11, SLIT1, SLITRK6, SMARCA2, SMIM10L2A, SMIM5, SNAI1, SNX32, SOCS2, SOST, SOSTDC1, SOWAHB, SOX4, SOX9, SPAAR, SPAG8, SPATA46, STRA6, STX19, SUSD2, TAF1A, TAS1R3, TAS2R20, TENM4, TGFB2, TLR1, TLR6, TMEM132B, TMEM154, TMEM88, TNFRSF10A, TNFSF9, TNNC1, TNNI2, TNXB, TPO, TREH, TRIB3, TSTD1, UCN2, UPK1A, UPK2, VIM, VLDLR, WFIKKN1, WNT10A, WSCD1, XDH, YJEFN3, YPEL2, YPEL4, ZCCHC12, ZCWPW1, ZFP36, ZFP36L2, ZNF587B, ZNF853

Column: KCBT_A_2408042_SM1521.xlsx-Sheet1-Unnamed_2
Genes (86): ABHD14B, ACP1, AMFR, AP3S1, APRT, BLVRA, CAPRIN1, CCAR2, CHUK, CKS1B, COPZ1, COX4I1, DAP3, DDX28, DHX30, DSP, DUSP1, DUSP3, ECHDC1, ELAVL1, ERC1, FASTKD2, HDDC2, HNRNPAB, HNRNPK, HNRNPL, HNRNPLL, HSPA4, HSPB1, ICMT, IGF2BP2, IGF2BP3, IKBKB, ILF2, ILF3, KHDRBS1, LARP1, LRPPRC, MAPK1, MAPK10, MAPK14, MAPK3, MAPK8, MAPK9, MAPT, MAT2A, MRPL17, MRPL49, MRPL50, MRPS31, MRPS35, MTDH, NCBP1, NDUFA13, NFE2L2, PABPC1, PABPC3, PABPC4, PABPN1, PARK7, PCBP2, POLR1H, PPP2CB, PRKCI, PRPS1, PSMA1, PSMD1, PTBP1, PTCD1, RPUSD3, SKP2, SLIRP, SNX17, SRM, SRRM1, SSR4, STAU1, SYNCRIP, TMEM97, TRIM46, TRUB2, U2AF2, UBC, USP49, VCP, YBX1
